Gene lists read by software from the paper's tables and supplementary files (Rummagene). Names were converted to human gene symbols, whatever the organism studied; row order is not kept.

Genes (50): LRRC37A, MLF1, GTF2I, PICALM, SUZ12, LRRC37A2, CRADD, ZFPM2, LRRC37A3, TBC1D3C, NUCB2, TBC1D3H, TSEN2, EIF4G3, SMYD4, MALT1, ARID1A, SMC6, TBC1D3G, CNOT2, MTA1, MRTFA, KIF5B, TBC1D3B, RGPD8, RGPD6, RGPD5, OFD1, ELK4, EWSR1, CCDC144A, CALN1, CNBP, ERC1, AFDN, FUS, SET, TBC1D3F, STRN, COL1A2, RPS3, TBC1D3, RANBP2, TAF15, MLLT10, VPS13B, BET1L, ATP6V1E1, COL1A1, ETV1
Column: Table_2.XLSX-Sample_7_TS_FusionPanel-geneB_name
Caption: Fusion transcripts called by the Pizzly algorithm  Click here for additional data file

Genes (93): CEP170, AFF4, EIF1AX, ARL17B, HMGA2, SPECC1, TCF12, ADAM10, ARHGEF7, ITGB1, LLPH, CFAP20DC, ZNF605, COG5, RAD21, FBXO25, COX7B, POLR3H, TMEM39A, TM2D1, AFF3, CFAP210, HMBOX1, TBC1D5, PIGF, NSF, GRHPR, ATIC, DOK5, ZFYVE16, CTNND1, EEF1AKMT3, PAPSS1, BAZ1B, TLK2, HAT1, ODF2, SMN1, PBX1, YWHAE, SRCAP, NF1, KPNB1, CEP290, HERC2, RCC1, PSIP1, EPS15, KSR1, USP16, CASTOR2, HNRNPH1, CDK6, SLC4A7, BPTF, NDUFB1, CCDC7, ATRX, NDUFA3, DPH6, TMBIM4, HOXC6, ZNF174, CNTRL, MEGF9, COL6A3, SPIN1, SIK3, TET1, DNMT3B, AAAS, AUTS2, ZNF124, CSTF2, DLC1, PPARD, RNF121, FRYL, PCM1, PICALM, SS18, LSP1, TBCA, MACF1, LRRC37B, ATF6, HSD17B7, IFT80, NUP214, TEAD2, ETV4, ADGRL1, LRRC45
Column: Table_2.XLSX-Sample_4_TS_FusionPanel-geneA_name
Caption: Fusion transcripts called by the Pizzly algorithm  Click here for additional data file

Genes (94): CRB1, FAM133B, AFF3, MALT1, NPM1, COL1A2, KDM5A, PHC3, LEMD3, SLC6A16, RGPD8, SET, STRN, PPP2R1B, CCDC88C, LRRC37A3, ATP1B3, PCCA, ETV5, RPL41, NUFIP2, WSB1, ANKRD28, MAPRE1, FHIT, RBM6, AFF4, SSX7, AUTS2, COX20, TRAPPC10, GTF2I, TRPS1, IMMP2L, TAOK1, LUC7L3, HOXD13, NBR1, ZNF585B, BRWD3, ZBTB35, DDR2, ANLN, RANBP2, HMGA2, CLASP1, MRPS21, TCF12, H3C2, CHMP5, PPFIBP1, SYTL2, NF1, TFE3, CPSF6, CCDC144A, SSBP2, CAND1, SUGP2, TSHZ2, BAZ2A, SEC31A, STAT6, BUD13, TNKS2, ASCC3, CREBBP, ATIC, BACH1, CLTC, AK4, RAD51B, YTHDF2, KATNBL1, TAF15, NONO, FUS, RGPD6, LRRC37A, RGPD5, BET1L, RABEP1, LRRC37A2, CCAR1, SSX1, KIF5B, SUZ12, SMYD3, BCR, NFIB, ABI2, CDK5RAP2, TP53BP1, CDKAL1
Column: Table_2.XLSX-Sample_4_TS_FusionPanel-geneB_name
Caption: Fusion transcripts called by the Pizzly algorithm  Click here for additional data file

Genes (27): PPARG, SPECC1, FIP1L1, FAT1, NFATC2, FOSB, PPIA, SMAP1, LSP1, SPATA22, RBM6, CCT2, CASTOR2, MAPRE1, SEC14L3, FBXO25, USP6, RAB9A, BPTF, ADGRL1, TEAD2, RERE, VPS13D, MAML2, TNPO2, FUS, ZNF521
Column: Table_2.XLSX-Sample_21_TS_FusionPanel-geneA_name
Caption: Fusion transcripts called by the Pizzly algorithm  Click here for additional data file

Genes (28): GAN, MTMR2, LRRC37A2, STRN, DDIT3, HELLS, GTF2I, COL1A2, RBM23, FBN1, BET1L, OFD1, COL1A1, CCDC144A, NCOA3, HPS5, CLTC, LRRC37A, NFIB, LRRC37A3, SUZ12, GLUL, UST, TAOK1, TAB2, TFRC, CBFB, CPSF6
Column: Table_2.XLSX-Sample_21_TS_FusionPanel-geneB_name
Caption: Fusion transcripts called by the Pizzly algorithm  Click here for additional data file

Genes (44): TEAD1, DNMT3B, DNAJB6, UTRN, TRPS1, ZMYND11, CASTOR2, ZNF609, COL1A1, COX11, TOP1, NFIA, NSD3, PIAS1, FXN, PDE4DIP, WSB1, PARVA, YWHAE, ELAPOR2, BPTF, SUMO1, MYH9, FCGR2B, LRRC37B, COL3A1, TRIM37, FNBP1, SPCS2, ECHS1, AGAP9, RNF13, LSP1, ADGRL1, TGFBI, EVL, GTF2I, PRKAR1A, COL6A3, TET1, WDR74, TPM4, POU2AF1, SLC45A3
Column: Table_2.XLSX-Sample_1_TS_FusionPanel-geneA_name
Caption: Fusion transcripts called by the Pizzly algorithm  Click here for additional data file

Genes (45): DHX15, CCDC138, GTF2I, PDGFB, SCPEP1, BRD4, COL6A3, LRRC37A, VPS13B, WRN, MAPRE1, WWTR1, NSD2, MBNL1, SUZ12, CREB1, CCAR1, COL3A1, BCAS3, COL6A1, HGF, COG5, RBBP7, HMGB1, EXOC4, PIWIL3, DEK, LRRC37A3, ELK4, FCGR2A, TEAD1, GIGYF2, RBSN, SET, CLTC, RREB1, FUS, PDGFRA, STRN, ZNF512, AFF3, FIP1L1, LRRC37A2, TGFB3, SUN2
Column: Table_2.XLSX-Sample_1_TS_FusionPanel-geneB_name
Caption: Fusion transcripts called by the Pizzly algorithm  Click here for additional data file

Genes (55): GRID1, GLYATL2, BRWD3, RGPD8, RGPD5, TCF12, TNS3, FBXO25, RBM6, CASTOR2, RPL10, PBX1, SLC7A5, KDM4B, WNK1, ZFAND3, FAM177B, PTDSS1, ARSB, GAB1, BANP, RBAK, SPP1, RGPD6, ITGA6, CFH, FDFT1, RB1, RPL26L1, CNTLN, SMARCA5, UPK3B, ELMO1, COL1A2, ETS1, EWSR1, ELF4, PSEN1, SDHD, CABYR, TFRC, COL1A1, TOP2B, U2AF2, NCOR2, PRKRIP1, SIK3, COL3A1, LSP1, SYNJ2, LRRC61, AFF3, RBAK-RBAKDN, NIBAN1, FAF1
Column: Table_2.XLSX-Sample_6_TS_PanCancer-geneA_name
Caption: Fusion transcripts called by the Pizzly algorithm  Click here for additional data file

Genes (52): NFIB, RPS6KA3, HDAC1, SNX9, WRN, ATF1, COL1A2, GNAQ, BIRC6, NR2C2, SCAF8, SNX29, HMBOX1, CREB3L1, PBRM1, PPA2, SRP9, PDK1, GTF2I, NUMA1, TRUB1, SMG1, BET1L, SET, ZNF585B, BCL2A1, ITGB4, MEF2C, SDK1, SOD2, BICC1, ARHGEF7, MAP2K6, INPP4A, ZMYND11, DCN, KAT6B, CYFIP1, STRN, GNAS, RPL10, PMS2, TRA2B, EVI5, FADS3, RAD50, SIK3, IKZF1, COL1A1, CBFB, DDX10, SPECC1
Column: Table_2.XLSX-Sample_6_TS_PanCancer-geneB_name
Caption: Fusion transcripts called by the Pizzly algorithm  Click here for additional data file

Genes (80): NPM1, RPL26, IFI44, BPTF, KIF26B, APBB2, EBF1, SPTBN1, ACSS2, RPL39, WWTR1, COL5A2, RPS24, RYR3, UGGT2, NACA, HSP90AB1, NONO, RPN2, NCOA4, RPL32, HUWE1, ATRX, COL3A1, CD36, ZNF207, CCDC88C, COL1A2, RPL11, NTRK2, TLK2, DMTF1, CAPRIN1, XPO1, COL6A3, WASHC2C, UPK3B, PRKRIP1, TPT1, ATG13, TUBA1C, WASHC2A, NUP205, VDAC1, EEF1A1, MDC1, CTSA, RPL27, NF1, RPL21, BANP, KTN1, DDIT3, RPLP0, WDR74, FLT1, ARNT2, SIK2, NSD2, LPL, RPL3, LSP1, HSPG2, CASTOR2, GBA1, EEF1G, OGT, MDH1, SLC35E2B, RPL13, NUP93, GPM6A, RPL22, PTMA, LPP, IQGAP1, RPS17, RPL12, NR1H3, CD164
Column: Table_2.XLSX-Sample_20_TS_PanCancer-geneA_name
Caption: Fusion transcripts called by the Pizzly algorithm  Click here for additional data file

Genes (78): COL1A2, TPT1, OFD1, CERS2, IDS, CAPNS1, ZCCHC4, FLNA, HSP90AB1, CD36, NCOA4, PABPC1, CLINT1, RPS13, RAD50, MEST, OGT, NOL6, HECTD3, BET1L, NSD1, USP7, VPS54, TEAD2, NSL1, SNX29, CPNE1, MRTFB, COL3A1, KALRN, GAPVD1, SET, AZIN1, RACK1, RPS8, RPS20, COL6A3, DYSF, RET, RPL23, DIP2A, TUBB, QRICH1, LRP1, TSC22D1, POLR2B, BMPR1A, CHUK, VHL, CDC73, RPL30, SPTBN1, USH2A, RBM12, AUTS2, STRN, PPP2CB, DDX31, RPL5, RPL12, LSM14A, RPS6KA2, ASPH, EEF1A1, RPL13A, PPARG, FUS, CCT7, MLLT10, RPL29, RPL14, GTF2I, CTNNB1, RTN3, SMAD6, PMS2, TNFRSF10B, TPRG1
Column: Table_2.XLSX-Sample_20_TS_PanCancer-geneB_name
Caption: Fusion transcripts called by the Pizzly algorithm  Click here for additional data file

Genes (60): SH3GL1, GTF2I, RPL4, ZNF596, TCF4, SNX29, NDC80, CASTOR2, CAD, LRRC37A2, RCC1, DNMT3B, BRWD3, ATF2, ZMYM2, RASL10A, POLR2L, RPL5, WDR74, CDC42EP5, ST8SIA4, DOCK11, EEF1A1, NSD3, SDHD, NCOA3, BANP, CNPY2, RAB9A, DOCK1, MEF2A, CLTC, H2AC6, LSP1, COL1A1, SMAP1, UPK3B, VPS41, MAP2K2, ZCCHC10, FGFR1OP2, KMT5A, NOTCH2, COL6A3, RNF212, CDKL1, SS18, FBXO25, DDX10, FLNA, IMPDH2, LRRC37A, COL1A2, SETD2, ADGRL1, PRKRIP1, RANBP2, VPS37B, POLR3H, LRRC37A3
Column: Table_2.XLSX-Sample_5__TS_PanCancer-geneA_name
Caption: Fusion transcripts called by the Pizzly algorithm  Click here for additional data file

Genes (63): NBPF10, RPL31, SEC16B, NOSIP, GRB10, GNAS, ETV5, NBPF1, PLA2G10, DDX39B, BET1L, NACA, MALT1, BCAS3, ERC1, RAC1, XRCC5, HIF1A, BCS1L, STRN, CDK4, NTAN1, SNX29, WDR70, GTF2I, SUZ12, NBPF12, HNRNPA2B1, PXK, TUSC3, CPNE1, SSX2, RPL5, UNC13B, SSX7, RUNX1T1, CHN1, HDAC5, TNC, NSF, MICU2, SSX3, RPS3A, DDR2, TIMM21, NBPF9, SEC31A, DUSP22, SMAP1, SSX2B, COL6A3, NPM1, PDCD11, EEF1B2, COL1A2, NONO, EP300, AFF4, PMS2, OFD1, KHSRP, NBPF11, TRAF2
Column: Table_2.XLSX-Sample_5__TS_PanCancer-geneB_name
Caption: Fusion transcripts called by the Pizzly algorithm  Click here for additional data file

Genes (146): EZR, MAP3K4, RAD54L2, HUWE1, CCNK, GMFB, ST3GAL5, GNAS, MGMT, CHD1, NAV3, PRKAR1A, RBM3, PICALM, NPM1, CCAR2, CARM1, COL4A1, TPM4, MYCBP2, FNBP1, LYPLA1, ARHGEF7, P4HB, B2M, NSF, NF2, NF1, RAPH1, RPL10, NAPA, RPL35, TPM3, TAOK3, STAU1, HBS1L, TNIP1, MDN1, TRIM33, SRRM2, ITGB1, LIMK1, ARFGAP2, CD59, COL15A1, SMARCB1, TFE3, ZNF207, FN1, NONO, PHACTR2, GPR132, COL3A1, ANGPT1, CHST11, MEF2A, CASTOR2, SNX29, ABCA9, PRKRIP1, RORA, ELMO1, PSMD6, MYH9, EIF4G2, TGFBR2, NBR1, PARP6, MYL12A, POSTN, KIAA1328, IGF2R, RBMS3, TAX1BP1, PDE4B, ACTG1, NUP214, KMT2A, COL1A2, KDM5A, RPS18, AKR1A1, ACCS, HEYL, UPF3A, TCF7L2, ACVR2A, ETV6, SEC31A, ROBO1, PCOLCE, TLN1, STAT1, RHEX, ZC3H3, COL1A1, APLP2, ZMYND11, WSB1, PDGFD, RPTOR, SPECC1, TPR, PPHLN1, PPP5C, MYO18A, NLRC5, PJA2, WDR74, KIAA0586, TMSB4X, ZMYM4, XPO1, LSP1, CARS1, FLI1, DAXX, THY1, PRPF8, SHROOM3, ITGAV, AP3M1, DCN, BRWD3, COL6A3, EFR3A, USP7, UPK3B, CALR, DUSP22, BIRC6, POLR3GL, PFDN5, POLR3A, DDX5, CENPQ, PML, RNF213, VSTM4, CD74, COL6A1, SF3A3, ZNF217, RAB9A, TGFBI, GBP2
Column: Table_2.XLSX-Sample_3__TS_PanCancer-geneA_name
Caption: Fusion transcripts called by the Pizzly algorithm  Click here for additional data file

Genes (141): APLP2, WDR74, DDX39B, PKM, NTRK3, CCND2, HLA-B, TPM3, SNX14, FAF1, YBEY, CDKL5, FN1, PSAP, PIP4K2A, CCDC144A, CLCN5, UQCRFS1, PTPRA, SP140L, PSMD11, RPL18, AFTPH, COL6A2, SRSF3, COL4A1, U2AF2, SMOC2, NBPF8, P4HB, ASXL1, DDX17, POU5F1, OFD1, PDGFRB, DCN, FTL, TLN1, CMPK1, NCOA4, SET, NACA, NSD3, RHOA, PCBP2, ARHGEF12, PTPN12, NONO, NBPF10, GANAB, NRAS, PASK, RNF213, NET1, TAOK1, SETBP1, GOLGB1, CBLB, COL1A1, BRD4, WSB1, RPL28, GNAS, LAP3, EPS15, ROCK2, DENND3, PIK3R1, TRPM7, UFC1, ZMIZ2, ATG7, PPP2R1B, CALR, ERC1, TRAM2, EEF1A1, ITGB1, ARNT, NBPF14, SORT1, PRKCA, EXT2, PRRC2B, XPOT, YAP1, HUWE1, FBXO38, CUL4A, RPS27, DPYD, FARP2, CD36, PC, TMSB4X, RAD50, FOXN3, TPM4, RUNX1, NBPF12, AEBP2, RB1, CD74, COG5, TCF12, LRRC37A3, MRTFA, GCA, IRF4, MAPK1, STRN, PSMD1, BRWD3, COL6A3, CNOT1, SEPTIN9, SERPING1, TNRC6C, COL3A1, TCEA1, PCDH18, ARID1A, MAN2B1, COL1A2, A2M, FAU, LRRC37A2, COL6A1, PTK2B, GTF2I, RPLP0, TEAD1, NBPF20, NHERF1, HSPA5, MARCHF7, PMS2, NID2, RPN2, DDB2, DAB2IP
Column: Table_2.XLSX-Sample_3__TS_PanCancer-geneB_name
Caption: Fusion transcripts called by the Pizzly algorithm  Click here for additional data file

Genes (52): MYL12A, DIS3L2, HNRNPD, KMT2E, MAP2K6, EIF4A2, AP4B1, ARPC2, ASPH, AHCYL1, ADGRL1, AFF3, SH3GL1, EZH2, SLC7A5, ACCS, PRKCB, UQCRC2, LMAN2, RPL7A, GBP2, GSK3B, RPS4X, EWSR1, COX5A, EZR, MYO1F, PTPN13, BRCA2, FAM133B, JUND, NDUFB1, POLR2H, CASTOR2, FBXO7, TAOK1, DDX5, NSD1, GTF2I, GPCPD1, ARNT, COLEC12, SPTAN1, MYH9, KMT2C, PRKRIP1, CAPRIN1, UPK3B, LSP1, CYLD, COL3A1, SHTN1
Column: Table_2.XLSX-Sample_2__TS_PanCancer-geneA_name
Caption: Fusion transcripts called by the Pizzly algorithm  Click here for additional data file

Genes (57): KPNB1, RPA1, PMS2, COL1A1, WDR74, SDHA, RPL22, HLA-DPB1, WAC, RGPD8, TYK2, ARID2, STRN, BSDC1, FRY, CAPRIN1, COL1A2, FLI1, BDP1, RPS11, ACACB, EXT2, GRK6, YIF1A, HNRNPA2B1, NPM1, PDK1, TPR, RGPD6, PTK2B, DICER1, SPTAN1, GNAS, GTF2I, ARHGEF2, POU2F1, NF1, MAPK8IP2, RANBP2, DKK2, AGPS, EP300, PRKAR1A, SUZ12, RGPD5, FTH1, OGA, UGGT1, CDC42BPB, EYA1, TFE3, MYO9B, SMG1, SPATS2, MRTFB, CSNK2A1, RNF213
Column: Table_2.XLSX-Sample_2__TS_PanCancer-geneB_name
Caption: Fusion transcripts called by the Pizzly algorithm  Click here for additional data file

Genes (70): NACA, HLA-DRB5, HSPA5, MED13L, CAPRIN1, EPS15, NR4A3, CD44, EXOC7, ERMN, ATP1A1, AP1B1, FN1, HIF1A, TPD52L2, MTM1, HUWE1, CPSF6, PTPA, DUS2, YPEL5, GMPPA, LRP1B, EEF1AKMT1, TEX9, EGF, RPS2, YAP1, CNRIP1, SELENOF, RPS19, WDR74, STARD13, SPECC1, MAX, CYFIP2, COL6A3, HSP90B1, DENND10, UPK3B, TNRC6A, CASTOR2, CCDC88C, EDIL3, NEB, KLHL23, KIF5B, EEF1A1, WDFY3, C8orf44-SGK3, KDSR, VWA5A, RPL7A, DYNC2LI1, PBRM1, DDX6, PRKRIP1, RPL22, PRUNE1, TCF12, GNAS, ASPH, LSP1, RPL37, SLC7A5, EIF1B, ZC3H14, USP7, STAT3, COL1A2
Column: Table_2.XLSX-Sample_7__TS_PanCancer-geneA_name
Caption: Fusion transcripts called by the Pizzly algorithm  Click here for additional data file

Genes (73): SMG1, ACSL1, RBFOX1, BCR, CCDC144A, THBS4, PMS2, PHKA1, TLR4, TNKS2, GSTM3, CHMP1A, NUP37, MDH1, PPIC, KIF1C, RPS18, NEDD4, AFF4, MECOM, FLNA, RAB15, PPP3R1, ABCC1, USP33, GOLGA5, PTPRC, EGFR, NACA, TCEA1, PLCB4, STAG1, DPYD, MYH9, ASXL1, FN1, LPP, TRA2A, YWHAE, H3-3A, PCM1, GTF2I, RPL37A, XPOT, STRN, BGN, CTSD, ATF1, ZBTB16, GOLM2, CLTCL1, FUS, ZC3H13, TRA2B, SDHA, CPNE1, CD44, ZNF106, AHCYL1, ACACA, NFIB, FGFR1, DNMT3A, EWSR1, GSN, RAD17, COL6A3, CHD6, PSEN1, VPS13B, GCA, HDAC5, PTPN11
Column: Table_2.XLSX-Sample_7__TS_PanCancer-geneB_name
Caption: Fusion transcripts called by the Pizzly algorithm  Click here for additional data file

Genes (144): SLC44A1, LPP, EIF1, COPA, SFPQ, IPO11, VIM, RCC1, RPL35, MDM4, XRN2, XRCC6, PCBP3, COPS2, GNPAT, ATP5F1C, RPS6, ACCS, AHI1, ADGRL1, HNRNPM, PAPOLG, PKM, EEFSEC, RPL31, XPO1, UBE2B, LSP1, HSP90AB1, NAP1L1, FOXO1, IARS1, POSTN, TOP2A, NIPBL, HK1, MCM7, CARD8, SEPTIN9, RPL21, RPL7, CLTC, NUCLEOLIN, KPNB1, DNMT3A, COL6A3, EGFR, CASTOR2, NOTCH3, DUSP5, MED13L, BET1L, COMMD1, RPL29, HIBADH, CCT7, NSF, CTCF, NF1, DDX5, TAF15, CBLB, PPARD, UPK3B, ACACA, PPM1F, SQSTM1, HNRNPR, TOP2B, ZRANB2, PHF6, PRKDC, CNTRL, GPC4, FANCD2, TFE3, LCOR, TLK2, ARL17B, WDR74, CHD2, LEF1, PIAS3, PLCG2, COL16A1, DDX6, RBM3, UFC1, ATF2, DDX39A, RPL10, FBN2, NAV3, SF3B1, PHF20, NDRG1, SNX29, PSPC1, TXNRD1, NUP93, RPL23, GTF2I, SLC35F5, COX7C, AFF3, HSP90AA1, KDSR, SLIT2, TAF1, NPIPB5, FRG1, FRYL, HMGA2, CACNA1G, ASXL1, G2E3, FANCI, GNAS, HDAC2, NFIB, CDR2, SCRN1, NPIPB4, WAC, SS18, USP7, ATAD2, HDHD2, PPP3CA, SPECC1, PIAS2, PRKRIP1, ENO1, MSI2, RPL17, TCF12, SMG1, SINHCAF, HNRNPDL, RAD21, RBM6, SOAT1, VRK2, SRSF5
Column: Table_2.XLSX-Sample_4__TS_PanCancer-geneA_name
Caption: Fusion transcripts called by the Pizzly algorithm  Click here for additional data file

Genes (131): THAP6, C2CD5, SDHC, SNW1, PRKAR1A, SUZ12, SUGP2, EXT2, ADSS2, ODF2L, CKAP5, PHF6, ATMIN, PTPN13, SNAPC3, EGFR, ATR, RBMS2, ANLN, MRPL13, FANCB, BRWD3, HSPD1, CBFB, RPLP0, SSX1, VPS41, TAOK1, BCAS3, EEF1AKMT3, RBM12, PMS2, TAF1, U2AF1, PRKDC, HSP90AA1, DCP2, FUS, CDK4, FAM13A, VCF2, MYBL1, UBE2Q1, RNF213, TPT1, GNAQ, CCDC14, DEPDC1B, COL1A1, MPDZ, GAPDH, TRIM27, ADGRL2, EIF4A2, MIMS1, AKT1, COQ9, NCOR2, MAPK1, AK4, PTPN2, HUWE1, BARD1, NIPBL, SNRPG, ZNF207, COMMD1, LRRC37A3, DSN1, TOP2A, SF3B1, TPRG1, RPL7, ATP5F1B, ZNF585B, CCNI, PLA2G10, NBR1, RPL38, ATP5F1C, TAF15, NCAPD2, EIF3D, SET, KTN1, MRPL3, KAT6B, FIP1L1, YWHAE, TFDP1, SLX4, POLR2C, DYRK1A, CHN1, NAV3, RPS6KA3, ARID2, HPRT1, ZMYM3, DNMT1, SNRK, SMC3, U2AF2, CAD, PPP6R3, ERRFI1, STAT3, EYA1, GNAS, MAP4K4, MKI67, COPA, CLTC, ROBO1, NUMA1, UBE2C, TYMS, MIB1, CCDC144A, CPNE1, GTF2I, RPL26, HNRNPA3, FAM3C, PTPN11, ITGA5, SEC31A, STRN, NPM1, ARHGAP10, ETV5
Column: Table_2.XLSX-Sample_4__TS_PanCancer-geneB_name
Caption: Fusion transcripts called by the Pizzly algorithm  Click here for additional data file

Genes (63): PDE4DIP, FOS, SH3GL1, NDUFA3, NMT2, RASA3, ACTA2, COL3A1, HNRNPD, PRKRIP1, PPP3CA, TLK2, ATF2, IL15, CASTOR2, MAP4, CBL, SUN1, DLD, ECM2, QKI, LSP1, UPK3B, AXL, GTF2I, RPL13, ACCS, GIPR, BUD31, OGA, HNRNPA2B1, KDM4C, OTUD6B, SOS1, GNAS, NFIX, BANP, COX4I1, NF1, CD36, RPL13A, FUS, PPARG, PMS2, ADGRL1, MMP2, TUBA1B, HNRNPK, KMT2C, ZNF471, HNRNPUL1, MYH10, ERG, TSPAN15, NPM1, KCTD1, MEGF8, SPECC1, NFIB, ZNF638, WDR74, SCAP, COL1A2
Column: Table_2.XLSX-Sample_21__TS_PanCancer-geneA_name
Caption: Fusion transcripts called by the Pizzly algorithm  Click here for additional data file

Genes (59): COL3A1, COL6A3, EYA1, ATF3, GTF2I, CD36, EXT2, STRN, DIAPH2, CCDC144A, HGF, NACA, SHC1, CHN1, EIF3L, BET1L, DDR2, TSPAN17, YY1AP1, FGFR1, SERINC3, LRPPRC, RPLP0, ADAMTS9, SNX29, KDM5A, SMARCA5, RPL38, IDS, ROBO1, SUZ12, PMS2, FOS, TLN1, POM121C, SERPING1, KRT10, NONO, PGM1, COL1A1, PLOD2, CENPF, STX8, NFIB, CAPRIN1, KSR1, PRKDC, RPL7, POMZP3, DDIT3, CLTC, PDCD4, H3-3B, FARSB, EEF1A1, GNAS, TTN, CCDC146, COG5
Column: Table_2.XLSX-Sample_21__TS_PanCancer-geneB_name
Caption: Fusion transcripts called by the Pizzly algorithm  Click here for additional data file

Genes (73): PRKRIP1, PTTG1IP, IGF2, IGFBP5, ZMYM2, TGFBR3, SLC41A2, PDGFRB, CASTOR2, DCN, SMARCAD1, CCDC144A, ZNF638, COL3A1, HNRNPU, KLHL28, IGFBP3, MYH9, RNF130, LUC7L3, CNRIP1, EVI5, BPTF, HSP90AA1, MAP3K7, DRG1, MLLT10, PALB2, LSP1, RPTOR, COL1A1, NUP160, TNC, DDX5, HMCN1, TP53BP1, BCAS3, MGAT1, PLD2, AKT3, COL6A3, APLP2, COL1A2, WSB1, EIF4G2, RASA3, SNX2, BAG5, LDB1, AHCYL1, MRPS7, KDM4C, HSP90AB1, CYFIP2, NPIPB3, HERPUD1, WDR74, NONO, KTN1, SFPQ, ITGAV, SPTBN1, UPK3B, SLC8B1, GNAQ, KEAP1, NFE2L2, DDB1, PLEKHA5, PLEKHH2, GSK3B, CMTM3, C1S
Column: Table_2.XLSX-Sample_1__TS_PanCancer-geneA_name
Caption: Fusion transcripts called by the Pizzly algorithm  Click here for additional data file

Genes (83): FN1, PDZK1, ADAM12, SKIC3, MNDA, RPL31, PCSK7, CPNE3, LRRC37A, EIF4G2, SYNE1, RGPD4, OGA, LRRC37A3, POLR1A, GNAS, RGPD3, PMS2, THBS4, LARP1, MAP2K4, COL1A1, COL15A1, ACTG1, ARLN, RGPD1, SEPTIN9, SCRN1, AHI1, RGPD5, HBP1, DOCK1, RPS3A, LRRC37A2, PDGFRB, HNRNPH1, CLTC, RGPD2, AFF1, IGFBP3, USP7, TMEM35B, PDGFB, ARID4B, PPP3R1, AFAP1, PIWIL3, GTF2I, COL6A3, NBPF10, RNF213, PCTP, CFH, TMEM131, RGPD6, TCF4, COL1A2, ARHGDIA, DCN, EPHA3, NFIA, HSP90B1, WDR74, RPL12, SMC5, AHCYL1, DCX, PHF7, MAPK1, STK39, STRN, MAGED1, RGPD8, THBS1, RANBP2, COL3A1, HGF, EDNRB, RBM27, GPM6B, OLR1, MMP2, USP40
Column: Table_2.XLSX-Sample_1__TS_PanCancer-geneB_name
Caption: Fusion transcripts called by the Pizzly algorithm  Click here for additional data file

Genes (6): HFM1, HAS2, TMEM266, NR4A3, FGF14, EWSR1
Column: Table_1.XLSX-Sample_12-gene1
Caption: the BaseSpace RNA-Seq Alignment tool, emphasizing the importance of software sensitivity in data analysis (**Supplemental Tables 1**)  Fusion transcripts called by the Arriba algorithm  Click here for additional data file

Genes (6): NR4A3, DR1, PER1, EWSR1, CREBBP, YAP1
Column: Table_1.XLSX-Sample_12-gene2

Genes (7): EWSR1, CHMP2B, TBC1D22A, ZNF207, AFDN, MYH9, SPTBN1
Column: Table_1.XLSX-Sample_11-gene1

Genes (7): KAT6A, RAD51B, PDE3A, PDS5B, HFM1, DCC, ERG
Column: Table_1.XLSX-Sample_11-gene2

Genes (5): TRIP11, DDIT3, FUS, CUX1, TPM4
Column: Table_1.XLSX-Sample_14-gene1

Genes (5): DDIT3, SIM1, FUS, CD36, COG5
Column: Table_1.XLSX-Sample_14-gene2

Genes (6): MAF, ROBO2, CDH4, TMTC2, WDR70, SLCO5A1
Column: Table_1.XLSX-Sample_27-gene1

Genes (6): TPM4, HFM1, PSIP1, CFL1, AFDN, THRAP3
Column: Table_1.XLSX-Sample_27-gene2

Genes (5): TEAD2, ZC3H7A, TMEM87B, SS18, BAIAP2L1
Column: Table_1.XLSX-Sample_22-gene1

Genes (7): CCDC144A, VSIG10, LPP, SS18, HMGA2, NTF4, ARHGAP10
Column: Table_1.XLSX-Sample_18_TS_FusionPanel-gene1

Genes (8): PDGFRA, HMGA2, RPN1, SSX1, MSRB3, LPP, ZNF507, FLRT2
Column: Table_1.XLSX-Sample_18_TS_FusionPanel-gene2

Genes (7): CSMD1, FRYL, NUP214, TAOK1, DDIT3, FOXP1, FUS
Column: Table_1.XLSX-Sample_13_TS_FusionPanel-gene1

Genes (6): MTREX, PPM1L, DDIT3, SH3PXD2B, FCGR2A, FUS
Column: Table_1.XLSX-Sample_13_TS_FusionPanel-gene2

Genes (7): AFF4, AFF3, MYO18A, SS18, DDIT3, FUS, NIN
Column: Table_1.XLSX-Sample_25_TS_FusionPanel-gene1

Genes (8): SSX1, DDIT3, ZBTB20, CLEC2D, FOXO1, FUS, PDE3A, PRICKLE1
Column: Table_1.XLSX-Sample_25_TS_FusionPanel-gene2

Genes (8): RAPH1, FUS, ETV6, SLCO5A1, TAOK1, RORA, NTRK3, GIT2
Column: Table_1.XLSX-Sample_3_TS_FusionPanel-gene1

Genes (5): ETV6, AFF4, TACC2, SLCO5A1, NTRK3
Column: Table_1.XLSX-Sample_3_TS_FusionPanel-gene2

Genes (5): EWSR1, NR4A3, CPSF6, CISD1, TACC1
Column: Table_1.XLSX-Sample_7_TS_FusionPanel-gene2

Genes (5): SSX1, RUNX1T1, MSRB3, HMGA2, PDGFRA
Column: Table_1.XLSX-Sample_4_TS_FusionPanel-gene2

Genes (6): MYH9, AUTS2, COX11, COL1A1, CLP1, TET1
Column: Table_1.XLSX-Sample_1_TS_FusionPanel-gene1

Genes (6): PDE3A, PIWIL3, BCAS3, SOX4, PDGFB, SETBP1
Column: Table_1.XLSX-Sample_1_TS_FusionPanel-gene2

Genes (8): YAP1, NDE1, TPR, DDIT3, RBMS3, WDFY3, FUS, DLL1
Column: Table_1.XLSX-Sample_20_TS_PanCancer-gene1

Genes (9): ADAM12, FUS, KDM1B, ST6GALNAC4, PRKG1, DDIT3, EBF3, PLA2R1, ATR
Column: Table_1.XLSX-Sample_20_TS_PanCancer-gene2

Genes (6): GBP2, ETV6, ZIM2, MDM2, CKAP5, PEG3
Column: Table_1.XLSX-Sample_3_TS_PanCancer-gene1

Genes (5): DIS3L2, CLDN1, ARB2A, PPFIBP1, EWSR1
Column: Table_1.XLSX-Sample_2_TS_PanCancer-gene1

Genes (5): FLI1, STAT6, SMURF2, TSC2, NAB1
Column: Table_1.XLSX-Sample_2_TS_PanCancer-gene2

Genes (5): CPNE1, AHNAK, FLCN, NR4A3, EWSR1
Column: Table_1.XLSX-Sample_7_TS_PanCancer-gene2

Genes (7): MRPS25, DNM1, ZEB2, VPS53, PIK3C2A, FUS, EEF1A1
Column: Table_1.XLSX-Sample_21_TS_PanCancer-gene1

Genes (7): TENM1, IKZF2, POLR2H, DDIT3, SMG6, BCAS3, DUSP22
Column: Table_1.XLSX-Sample_21_TS_PanCancer-gene2

Genes (7): MAPK1, DRG1, VCAN, HSD17B12, MYH9, PDE7B, COL1A1
Column: Table_1.XLSX-Sample_1_TS_PanCancer-gene1

Genes (7): CBL, CBLB, PDGFB, PIWIL3, MAPK1, SMARCA4, HIPK1
Column: Table_1.XLSX-Sample_1_TS_PanCancer-gene2

Genes (7): FUS, EWSR1, DDIT3, PDGFB, SS18, CIC, ETV6
Column: fonc-10-00489.nxml--Pre-detected_genetic_abnormality
Caption: set of sarcoma samples previously characterized by either FISH or RT-qPCR for gene fusions (**Table 1**)  NGS fusion profiling: panel comparisonPDGFBEWSR1ETV6SS18-SSX1SS18EWSR1-NR4A3EWSR1-FLI1EWSR1-ERGFUS-DDIT3DDIT3FUSCIC

Paper: PMC7175964 (part 2 of 2)
